Paper: PMC6523758
Gene lists read by software from the paper's tables and supplementary files (Rummagene). Names were converted to human gene symbols, whatever the organism studied; row order is not kept.

Column: cells-08-00322.nxml--Gene
Caption: to program “Primer-BLAST” (version 4.1.0, NCBI, USA) and their primary structures are given in **Table 1**  Primer sequences used for qRT-PCR analysisCTR1DMT1CTR2SOD1CCSHIF1αXIAPNF-κBCOMMD1
Genes (5): XIAP, CCS, COMMD1, SLC31A2, SOD1
